Paper: PMC8433066 (part 3 of 3)
Source: Rummagene, which extracts columns of genes from supplementary tables. Genes are given as human symbols even where the study used another organism, and not in the table's order.

Column: mmc4.xlsx-Table_s5_NDEG_1vs2__anno-hgnc_id
Caption: stage I and II but showed significant differential expression between stage II and III (**Tables S5**)  Table S5. The genes not significantly differentially expressed between stage I and II
Genes (2260): H1-2, CUTA, RPS17, RNF4, TNFAIP8, PIKFYVE, VDAC2, CMC2, SERINC1, HNRNPH3, WIPF2, MROH1, PHTF2, RPS7, SMURF1, NUDT19, KTN1, TTC39C, PHB1, RSRP1, HAUS1, AKAP8, H2AC18, FAM217B, CCR7, SELENOK, RBBP4, SOD1, JCHAIN, ATF2, COX6A1, DDX59, SRA1, ABCB1, EIF2B5, YWHAE, ROMO1, ATE1, SIKE1, PGGT1B, BTG2, SDHD, PHACTR1, ATP5F1B, CIAO2A, RANBP2, SSR1, PHF1, NDUFA5, PHC1, IFITM2, TSG101, STK4, THUMPD3, GTF2I, RPL27A, NACA, AHNAK, FUNDC2, NT5C3A, EMC3, SCP2, MAN2B2, GRPEL1, NDUFC1, VPREB3, MRPS18A, FUT8, TOB2, SETD5, ELOVL1, MTA2, UBE3B, HNRNPR, HLA-DRA, NSMCE2, NUSAP1, RRAGC, ZFP36, POU2F2, KCMF1, HCST, ARPC5, ARID5B, ATP6V1G1, SNX22, UNC50, HMGCL, TIPRL, TBC1D7, PDCL3, EP300, TRAPPC1, MBNL1, LETM1, ZMYM4, CD1C, ATG3, FBXO28, DDIT3, TES, JMY, H3-3B, COL9A3, RAB2A, SLC5A3, CHCHD10, MMACHC, GFOD1, PARP1, HLA-E, PPP4C, IKZF3, RPS27A, WDR26, YPEL2, OSBPL10, RGS19, GPX1, CXCR4, NUP153, RPL39, DDX27, ARL6IP1, UQCRB, H3-3A, ALDH18A1, IDI1, REL, UQCC2, LSP1, LSM10, FLAD1, MRPL14, CD40, ANKRD11, LSM6, YTHDF1, TNFAIP3, UQCRHL, LSM7, NEDD9, EEF1G, BNIP2, HIVEP2, PSMD14, ATF5, UFSP2, MLLT3, PDS5A, ATP5ME, ERP44, LTB, H6PD, PLD4, PSMA2, NMRK1, MTRF1L, RPL10, JUND, YTHDF3, PTRHD1, ST8SIA4, HNRNPH1, SMG7, RPS18, IL2RG, ANXA5, ZFHX3, SOAT1, MAGOHB, RUBCN, FAM221A, UBB, ATP5MC2, PTPRCAP, EML4, RPS13, IARS2, MRPS22, CLTC, IL16, CNPPD1, BLOC1S5, CAPZA2, PNP, KGD4, TMEM131L, DMAP1, NOAZFP, B2M, KHDRBS1, CIAO2B, MBD4, MSL3, PRDX3, AP1S2, EIF4H, MAPKAPK2, LDHB, ZNF395, ARIH1, UBR2, WDR45B, MTRFR, SHMT2, CEP295, ZCRB1, P2RY10, HACD2, TCF4, DNAJB2, ARGLU1, AKAP9, HCK, KLHL28, ARHGAP17, RPS29, RIOX1, TULP4, RPS28, H3-5, GHITM, HNRNPUL1, MMADHC, LCORL, DDX47, SIPA1L3, CYBB, SLC25A37, UBAP2L, EIF5A, MAPKAP1, SMCHD1, ZNF644, APRT, IAH1, USP39, EIF3K, KAT5, SLC25A19, RPL5, MT-ND3, COX4I1, EPB41, CHD2, RPL37, OAZ1, CIRBP, ME2, BAG6, SLC61A1, DAPP1, PSMD2, SLC44A2, SF3A3, DNAJB12, MFHAS1, HERPUD1, RAPGEF1, TRMT112, SERTAD1, CD69, ATG5, NPM1, SH2B3, CRLS1, SUMO1, TMEM248, CCDC73, WASF2, AP2M1, HIVEP3, RARS1, CD58, ZNF557, HVCN1, PHKB, TTF1, PDE4D, ATF1, C19orf53, RBBP7, MAP2K2, METTL17, ADGRE5, ERCC1, APOBEC3C, TZMP1, TIMM23B, FAU, LST1, S100A6, LIX1L, HLA-DPB1, C16orf54, PSMD11, HNRNPA1, UTP18, EVL, NANS, LCP1, TECR, LARP4B, SLC9B2, GLB1, ZNF432, VMP1, COPZ1, HNRNPK, SNU13, MDN1, HES1, ZBTB38, LY9, PML, CDCA7L, SH2D1A, CWC15, PLPBP, G3BP2, COX6B1, MTCH1, CALCOCO2, LDAF1, SRP14, ELOC, CXCR5, NCKAP1L, XRN2, CREM, TMEM265, CCNH, TARDBP, CNOT7, KLHL6, ZFAND6, CCNG1, HLA-F, RPS8, RPL41, MOB3A, RUNX3, RNF19B, RPS6KB1, PHTF1, ZNF146, ID3, CTDSP1, KDM5A, MDH1, ARL4C, GPX4, RPL27, SLC7A5, ANKRD13A, SRRM2, CFL2, NF1, STT3B, NDUFA11, TRIO, RPL17, TMEM205, STAT3, MGAT4A, TMC6, YWHAB, DDX17, PIAS2, NOSIP, RPL36AL, IQSEC1, EEF1A1, YIF1B, ELMO1, PARVG, JUN, MARCHF6, SPIB, RTN3, ARHGDIA, TMSB4X, SLX1A, TOMM7, RASSF2, NBN, PLAUR, CMTM6, SKAP1, AKNA, IFITM1, BCCIP, MRPL49, SIN3A, UPP1, IPO7, MAP3K11, ITSN2, KLRC2, SMARCA2, MYLIP, YIPF5, HINT2, DNAJB6, PRDX4, VSIR, DHX29, RABGAP1L, TOP1, SERF2, NFE2L2, ACTB, SND1, MYH9, EIF2S2, PEA15, PCMT1, FAR1, ZNF518A, BORCS7, CDK5RAP3, USP34, TAX1BP1, ARID5A, DNAJB9, PHKG1, MRFAP1L1, NFAT5, KARS1, PHIP, ITGB1, DSTN, RBMX, CTBP1, H2AC6, PSEN1, PSMB4, PPP2R5E, CD83, SF3B5, PRKCB, TRAPPC2B, DNAJC15, GNB1, MTF2, ING5, HSPA8, PPP6R3, HINT1, ABCB7, ZC3H15, ACTR3, USP11, ZC3H8, WDR83OS, NDUFA1, SLC30A7, TAF9, FAM120A, ARMC1, CBL, ZNF84, RPS27L, APOLD1, SRCAP, JAK1, GRK3, CEP83, ASAP1, SH3BGRL, OGT, NDFIP1, PRPF3, BEST1, PPM1K, BPNT1, CCT6A, SELENOS, ZNG1F, UBXN7, LPIN1, PPP2R2A, SNW1, RPS27, NAA35, NAA25, TBL1XR1, PPARD, TET2, TNPO2, STAT2, DENND4A, ZZZ3, TAGLN2, HLA-DQB2, CTSB, NDUFC2, THUMPD1, TMSB10, TRPM7, BTG1, TMEM50A, TNRC6B, PUM2, PSMB9, ARPC3, AKR1B1, PPP1R35, RPL3, ACIN1, MICOS10, EHMT1, SUMF2, TMEM219, TMEM43, LIMD2, EEF2, UBE2I, CREB3, ZNF791, ZC3H12A, FDFT1, RBM39, ASCC1, C1orf56, DUSP11, MEF2C, EIF4A2, FBXO44, PHF11, CEPT1, NUB1, MYNN, LPP, ATF7, BCAP29, FASTKD2, EEF1B2, RPL28, SRGAP2B, CYBA, RBM19, AFMID, TMEM200B, AAK1, MT-CO1, CYBC1, NCOA3, TBCB, CCSER1, NPC2, STAM, SLC15A4, CAPG, ICAM3, RPAP2, TPST2, RTF2, PPM1B, DHX36, HNRNPU, GARRE1, RPL37A, BORA, ARID1A, GCC2, RRAS2, RPS5, KNTC1, TERF1, INTS14, PPP2R5C, ETV6, IVNS1ABP, ZCCHC8, YPEL5, BUD31, MAN1A1, PRR13, ZFP36L1, PCNP, SDF2, USP48, PHF3, NDUFA12, PSMC5, POLR2I, SAT1, AGBL5, CARD8, ELK4, CDK11B, PPIL4, FMNL1, LMNA, SRP68, PPP4R3A, TASOR, FIP1L1, EIF4E, NADK2, DPY30, CCT8, SEMA4D, RIOK3, NCAPD2, PABIR3, CEP152, FKBP1C, HSP90AA1, RTF1, DENND11, RBM34, PUF60, PRKCD, BCLAF3, RNF114, RNF216, RAB33B, PNRC2, SRSF6, ATP5MJ, COX17, SRGN, GEMIN4, HYCC1, RSU1, ATMIN, ST7L, SP140L, PRRC2B, TSC22D2, SRRM1, PABPN1, PSMB1, TAF7, GOLGA1, OSBPL8, VAPB, PRELID1, SNX3, TCF3, AKIRIN1, ADORA2A, CHMP4A, SUMO2, RITA1, HSP90B1, MAP3K7, COX8A, BOD1L1, HCFC1, NQO2, FCHSD2, SLTM, NOLC1, PSMD6, POLE3, ZFP30, VCPKMT, ZNF267, STAG3, PSME2, RNASE6, PFDN5, UAP1, BRD2, FBXO9, RHOG, YARS1, UBN2, ID2, DLD, ECI1, CISD2, SCAMP2, DLG1, GUK1, ATRX, LAMTOR2, BIRC3, DEF8, DNAJA2, SYAP1, SUCLA2, HSPD1, RNF187, NUCKS1, PPIL3, ENO1, MX2, TOMM6, NCF1, MRPL1, NUP62, CTNND1, CSNK1E, LY86, HDHD2, SNAP29, AK6, ECHS1, TRAF3, PSPC1, FBXO45, CD3E, MCTP1, DHX16, GALT, ANAPC5, KMT2C, CD2AP, RBM38, NAT1, TRIM38, GATAD2A, NAP1L1, HCCS, HLA-DMB, RGCC, JUNB, CXCL8, MBTPS1, DYRK1A, ELP2, GGA2, MRPL4, PPP1R10, CYCS, SMARCAD1, ZFC3H1, FCER2, CLINT1, MED28, RPL31, AFF3, ANKHD1, NFX1, HLA-DPA1, CD2, SRSF11, FCRLA, SH3GLB1, TBCCD1, TUSC2, MRPL45, TERF2, RPS11, SENP7, PTTG1IP, PFDN1, ETNK1, AP1G1, S100A10, FOXK1, ATP5MC1, RBM25, SLC7A6, WWTR1, CCDC91, MIF, ISG15, RPS15A, BZW1, ANKRD36, FBXW7, HAUS5, C11orf58, TMEM14C, RPP38, ALDOA, VPS28, LRRC40, PARM1, KPNA6, IDH3B, NET1, SNF8, SLC25A32, CD3G, RPLP0, TMOD3, RAPGEF6, MYO1E, TUT7, ADCY3, CAMK2D, RPS10, SYNE1, PCIF1, POLDIP3, NUDCD2, NOL12, GPATCH4, WIPF1, MSN, NECAP1, MATR3, UBE2Q1, DYNC1I2, ACYP2, WTAP, GTF3A, ARRDC2, MEPCE, TPI1, TENT4B, NUP107, GET4, RPL29, HADHB, CHMP2A, TUBA1A, NBPF12, HLA-DOB, IFT57, PAN3, DCPH1, UCKL1, SNRPD3, ZNF592, PCBP2, ARID4A, HMGN2, CAPZA1, SETDB2, NBAS, ADAM28, SSR2, CCNG2, MRPS18B, SFMBT1, FBXO42, GMFG, PLP2, RESF1, DNAJC8, PIBF1, UPF2, HLA-DRB5, ELOF1, COX5B, HMGXB4, UBXN11, WDR45, PAPSS1, ARMC2, ZXDC, PTPN1, CEP128, THAP12, ELF2, RNH1, ATP5PF, EIF3E, ZBTB1, CENATAC, GIGYF1, MTFMT, GLTP, EZR, GNG7, SMNDC1, GLMN, KCTD20, CD52, EID1, MRPL24, ATP6V0B, SLX1B, FUOM, ARFGEF1, SRRT, VBP1, TDG, EIF2B4, SVIP, TPP2, S1PR1, MPV17, ATP6V1B2, IDS, HLTF, MIDEAS, BSG, HIPK1, LARS1, ALDH6A1, ARHGAP25, NIBAN3, BDH2, UVRAG, PSMC6, TIA1, C5orf15, FSAF1, LSM5, C6orf62, NFKBID, RPN1, ATPAF2, RELT, SKP1, PTCD3, ERAP2, UBL5, STRBP, ABT1, DTX3L, TXNIP, SMC6, PYURF, ENO3, PQBP1, UBA1, SPRY1, IKZF1, CTSO, STAG2, ABCA1, LAPTM5, ICOSLG, HBP1, ERH, SLC25A3, MOB4, CDV3, SIRT2, FILIP1L, ZBTB44, RPL34, BBX, COMMD9, IFI16, RPL18A, RNF181, SEPTIN7, SLCO4A1, TPT1, GSKIP, FARP2, ISCA1, ITPA, GYPC, JPT1, B3GAT2, SEC23IP, IRAK1, MDH2, ZFP36L2, BRCA2, PNRC1, WAPL, TSR2, EIF1AX, SUPV3L1, CHURC1-FNTB, PNN, TSTD1, AMFR, PREB, PAFAH1B2, ALG8, SMIM10L1, SRSF10, CHP1, ILF2, CYRIA, IL27RA, PBX4, UBE2D1, ANKRD54, UHMK1, PPIB, TM2D3, AP3M2, COX14, NEIL1, ARPC1B, EIF4EBP2, NOL10, PSIP1, IBA57, USP1, RBIS, TOMM22, B4GALT1, CASP2, VPS53, MPRIP, RSL24D1, SRPRB, PRKRA, SIRAL2, RPS3A, CCNL1, POLR2J, PSMB8, PLEKHO1, SNAPC1, PAPOLA, PPP3CC, RPS3, RALGAPA1, SSR3, PSMD10, PPP1CB, UGP2, QKI, LCOR, ATP1B1, SNRPB, PGD, CALHM6, CASD1, PFN1, FUS, OSBPL3, UBE2Z, IGSF6, IFITM3, MT-CO2, CDC42, PHF14, PFDN4, NUDT1, DCTN1, MED13L, CDC42SE2, ATP1A1, RAP2B, CEP192, QRSL1, TIFA, LAPTM4A, FAM149B1, RRM1, SSBP3, CRTAP, PYM1, SUPT16H, CCDC167, EIF5, TNFRSF13C, MICOS10-NBL1, CALR, IRF1, SLC35B1, DCTPP1, ZCCHC7, MAGT1, CREBRF, FCRL2, RGS10, TRIR, CHLSN, SLC38A1, CPSF7, U2AF1L4, SMUG1, ATP2C1, SLC25A6, TCEA1, PRDX1, PLEKHA2, VPS39, MRS2, ZFP91, LAMTOR1, RPS14, MON1B, ARPC2, RNF144B, TAOK3, UQCRQ, MRPS23, RPS16, RAC2, ARPC5L, ANXA2, DOCK10, OXA1L, GAPVD1, ENDOD1, PKM, NADSYN1, SH3D19, POLR1F, SLC2A3, RPL21, NUDT16L1, KLC1, QRICH1, SELENOW, ARF6, FNBP1, GPR65, LDHA, SLC10A3, EMC6, RPL19, DHRS7, RRP15, SOCS3, HHEX, MYC, VTI1A, MARCKS, RPS19BP1, RBM3, CTSH, TARBP1, THG1L, DDHD1, INO80D, SPCS3, VPS13C, MED8, NRBF2, BACH1, GMFB, ABCA5, PSMF1, PPP3CB, ZNF331, RCAN3, PTP4A2, SUPT5H, CDS2, CKLF, IRF2BP2, SUGT1, RAB12, PAIP2, GARS1, RPL7L1, KBTBD2, DAXX, ADAM17, PUS3, ADIPOR1, ST6GAL1, MOCS2, CDK2, GSTP1, VAV3, PFKFB3, CCM2, HSBP1, MRPL37, RPF1, RAB18, NSRP1, GBP2, GORASP2, PSMD7, PPHLN1, CDC26, CASP9, INPP5D, PAF1, MAX, BCLAF1, RTN4, MT2A, FOXP1, UBE2O, REV3L, RMND5A, ERO1A, G2E3, HSPA9, ARF1, NDUFB7, SMC3, HLA-C, RHOA, PRXL2C, ACD, FGFR1OP2, USP3, USP36, PLAGL1, IL2RA, RER1, CDK2AP2, CASP10, SGPL1, HLA-A, ARF4, EIF3M, PARP14, SET, SINHCAF, YWHAZ, PMPCB, C1orf174, GRPEL2, GLRX3, FBXL15, BMS1, RBX1, FIBP, LSM12, TMEM59, ATP6V0E1, RRAGB, HCFC2, UXT, ZBTB20, ANP32E, HAT1, CYTIP, FEM1C, HPRT1, JAK3, PPP6C, FAAP20, WDR37, UMAD1, MSH3, AK9, ZFAND1, ATP5F1D, RSBN1, TSPYL1, PSME1, TCF25, NUP98, TRIM59, PRP4K, HLA-DQA1, SELL, FRYL, MYL12B, ATP5F1E, C11orf98, CPT1A, MAT2A, ARID3A, HK2, GTF2F2, RPS19, PMF1, SMIM12, ATP6V1D, OPA3, TXNDC12, TMEM167A, NHP2, RPL18, PLCG2, NR2C2, GRB2, NSA2, TFG, EIF4G1, CD63, MACROH2A1, NOP16, SNRPD2, AP1B1, TNFRSF10A, HNRNPM, MITD1, MT-ND2, BATF, LBR, GAPDH, PNISR, RPL4, MEF2A, AK3, NR2C2AP, DENND5A, SF3B6, PSMB6, SRBD1, GTF3C6, TSC2, TBCC, TOR3A, RPS15, IK, NR4A2, COX19, SPTLC1, RPL32, PIAS1, KLHL20, DDX6, ITPR1, BANK1, MBIP, TOR1AIP2, MT-ATP8, NARS1, SKIC3, ZNF821, RABGGTB, BCL6, SLC26A2, CSNK1D, RPA1, PIK3CD, RPL23A, POLR1D, MTG1, FAM76B, PRPF40A, CD79A, C2orf76, PSMB10, TAMALIN, RC3H1, XRCC6, CSNK1G2, PABPC4, DCP2, RB1CC1, UBE2N, PEX11B, NEMP1, XRCC5, PSME3, IDH2, STK17A, HIGD2A, TNRC6A, ATL2, LUZP1, TMEM230, NUDT9, POM121, HNRNPA2B1, ESF1, ARHGDIB, TLE5, SMS, USP47, SNX5, AUP1, NFE2L1, TCEAL4, ELAVL1, KIF13A, DOCK2, METTL23, ZC3HAV1, EIF3C, ASCC3, MED12, PDIA3, BCAP31, STRN3, CFLAR, TMEM134, UQCRFS1, TPM4, HSPA5, PACS1, FOSL2, DENR, MTERF3, PRPF8, SRSF7, EEF1D, PFAS, MARS1, UBE2D2, NUDT2, PAX5, FTH1, ADRM1, RPLP1, TRAPPC2, C18orf32, TOP1MT, U2SURP, CRIP1, RAB21, SEC23B, THRAP3, CRIM1, NOP56, SATB1, STARD5, RINT1, SMIM30, SERPINB9, ECH1, MEF2D, AP3M1, ETF1, NDUFS2, CAMTA1, CTNNB1, ZNF148, UBE2V2, PSMA6, ZDHHC21, LAMTOR5, CALM2, TRA2B, LITAF, NDUFS7, IQGAP3, SEPTIN1, NPIPB12, PSMB7, SELENOT, SLC39A13, RPS9, SERP1, CCT3, MYL12A, MRPL48, RALA, EIF2AK2, VEZT, GRWD1, SMARCC1, KIF2A, MTCH2, SYF2, TGOLN2, ATP5MG, LRP10, NEK7, NUP50, SEC13, SNAP23, MIS18BP1, NGLY1, EXOSC6, LARP1, PTDSS1, IFNAR1, RPS12, GATAD2B, ABCC1, ZEB1, ELF1, NUTF2, DCTN4, DUSP5, CD164, CHCHD7, ZNF326, PILRB, PDS5B, PRNP, RAD21, TXNL1, DAZAP2, FDPS, ZNF880, RPL36A, HNRNPC, TXNL4A, UBR1, CD19, GCFC2, ATL3, LYPLA1, HSPBAP1, NDUFS5, TENT2, FAM177A1, MIEN1, NEIL2, LAP3, SAFB2, NASP, NFU1, ARHGEF6, KDELR2, U2AF1, TPR, ODR4, PIK3AP1, KIF5B, RPL22, CCNDBP1, CD74, USP4, SELPLG, ZNG1C, CPSF6, ETFA, MGAT5, HMGB1, SAR1A, RAB30, CHD4, TCP1, INO80, HCLS1, SQSTM1, SEC22B, GET3, TPP1, MED23, ITM2B, SELENOF, DDX10, RIT1, SCAND1, DYNC1H1, KRTCAP2, CNST, N4BP2, SMC5, SMARCE1, MT-CYB, TRIM13, PHF23, EIF3D, ZCCHC9, CCND2, SOS2, FBXO33, MIDN, RPL24, RBBP5, DPH3, NMT1, RAB3GAP1, CLEC2D, PER2, SUN2, PCBP1, ACO2, COPG1, PMAIP1, FBXL20, ADSL, ZNF420, SPEN, EMP3, IMMT, CDC5L, METAP1, NF2, ATRAID, BUB3, USP37, MTPAP, SPIN1, MT-ND4, H2AZ1, RBM5, CEP120, CNOT8, NCBP2, NLRP1, NPEPPS, RPL13, KDM5B, STX12, ZNF766, TSPYL2, SGMS1, ZC3H4, LONP2, NDUFA3, PFKP, MT-ND6, TYMP, CLCN3, DCP1A, C1QBP, TFRC, IRAK4, SUB1, OBI1, SMAD3, GTF2H5, GABARAPL2, GOT2, BBIP1, MOB1A, RIF1, PSTPIP1, PYCR2, SSBP1, VPS36, ZNG1B, ADPGK, NDUFAF3, SDR39U1, PRMT1, NPLOC4, LDLRAD4, SLAMF6, PKIG, HMGCS1, RGS2, H4C3, GADD45GIP1, RAD23B, CNEP1R1, KMT2A, ADAR, HDAC7, STX11, CLK1, HNRNPA1L2, RBM15, ABLIM1, CBX6, RAB1A, JMJD1C, TAF2, NAMPT, MARCHF2, DCAF7, PDHB, OGA, USP15, PTGES3, DCTN3, MED19, NUP54, PPP1R12A, NARF, RGS16, MYL6, EBF1, GOLGB1, TLK1, AGGF1, DEDD, NDUFA10, DNAJC19, SARNP, S100A11, RPGR, LCK, TCL1A, STT3A, DNMT1, CD53, ITGB7, AHSA1, CD37, FYRD1, CCDC117, FBXW11, S1PR2, TMEM106B, RPS10-NUDT3, STMP1, PCNA, DEGS1, LPXN, PCSK7, AGO2, AKAP13, CHST15, RALY, BRIX1, RTCB, SELENOH, ABR, PRPS2, HLA-B, SETBP1, SH3BGRL3, IL10RA, UQCRH, LAT2, PDIA6, FYB1, SYNGR2, SWAP70, ADH5, SSRP1, ATF6B, PCF11, ST13, SARAF, DNAJB14, RSBN1L, ANKRD12, DCTN5, SEM1, KIAA1191, PTK2B, DECR1, CYB561A3, MIA2, COMMD6, ELL2, DERL1, NOP58, ITGA4, PLAAT4, PSMD12, EIF2S1, P4HA1, HECTD1, ST6GALNAC4, TTC3, RPL11, ITPR2, GINM1, MCCC2, MIER1, CHTOP, MDM4, NAGK, IFI27L2, RAD23A, CAT, KIF1B, GPS2, NGRN, RILPL2, SNRNP200, DUSP12, EMG1, ARFGAP1, SMAP2, MED29, DCUN1D1, ZBTB35, GMPPB, TSC22D3, KLF9, UCP2, EIF5AL1, TPRKB, CSNK1A1, BTAF1, PRPF39, SESN3, PPP3CA, SSU72, TSLIG3B, CHMP2B, GTF2A2, FTL, POLR2K, THOC2, SEC11A, SNX12, MARCHF7, MRPS30, KDM7A, ZNF706, RPL36, ZNF654, EIF3H, G3BP1, GPSM3, TUBA4A, CEP97, CYSTM1, MEA1, NOL7, SERPINB8, HEXIM1, SEC61G, IKBKE, MPHOSPH8, SRP72, VEGFB, FAM133B, GLIPR1, MRPL19, NTPCR, BRI3, SAP18, CCR6, TMEM208, COA1, HSPA4, SNX2, TPM3, RPL9, FLNA, BAG5, CCT2, UBC, TM9SF2, SUMO3, RPL14, ISCU, MAPK1IP1L, RPS23, DYNLL1, MT-ATP6, TIAM2, TBC1D5, MIX23, CDK11A, GNB2, RBM18, BHLHE41, PIGS, MCL1, SRSF3, TENT5C, ATP5MF, AEBP2, MAP3K2, TLE3, RPS24, HNRNPD, ARL5A, STMN1, CCZ1, R3HDM2, PPP1CA, DDX21, SDCBP, HLA-DQA2, PSAP, OSTF1, CHORDC1, SLC38A2, ARHGEF18, RO60, SBNO1, PARK7, SMU1, OST4, CSNK1G1, RPL12, RBCK1, NRDE2, PDCD4, ZNF721, ATP6V1A, YBX1, CAMLG, MTDH, CLIC1, AVL9, SNX29, MLLT10, ARPC4, AK2, NXF1, TEX264, TMEM87A, ATP2A3, LAMTOR4, SNRPN, DENND10, SF3B1, AP4E1, MFF, CNOT11, RPS25, SH3TC1, LRRC57, PSMA3, LYST, MARCHF9, RIPOR2, ITGAE, UBE2G1, MAP3K8, HGSNAT, RHOF, PPIA, SNX17, SH3KBP1, UBE2V1, CCDC174, COX16, SLC25A5, WDR43, NIN, FAM89B, CYP51A1, CALU, FAM204A, IRF2, BTLA, ZMPSTE24, SERINC5, RPL15, IVD, TGIF1, IKBIP, DNTTIP2, PNKD, C5orf24, M6PR, HNRNPLL, ZNF33A, STOML2, CEP170, NFKBIA, XRN1, POLR1B, POLG, SS18, COPS5, MTMR4, CD79B, PRDX5, CCDC59, SENP6, STRIP1, SMARCA5, RBM17, MLF2, CUL1, DARS1, FASTKD5, RSRC1, ATP5IF1, GRK6, IFT20, UBE2B, TRNAU1AP, CERS2, TAPBP, HDAC2, AKAP10, NPIPB4, MRPS34, BIN1, SERPINB1, CXXC5, CALML4, SDHAF3, NDUFV1, CNOT4, HNRNPDL, CSNK2A2, CTNNBL1, STK17B, IRF8, WEE1, SF3B2, KANSL2, TBCA, NDUFA6, VCP, METAP2, SP100, WAC, PSMD9, MS4A1, USF3, MACF1, HNRNPF, TNIP1, MYO18A, PSMA7, GLA, BCL11A, NCOA2, BCL7A, SLC12A2, SCLT1, NSUN4, IFI30, MZT2A, TAF1D, SMURF2, HLA-DRB1, KDSR, CCDC47, ZZEF1, ATP5PB, RNFT1, RPL38, SETX, CDC27, RABEP1, RPL8, SSH2, RAB20, UBE2K, IBTK, RHOH, INPP5F, NSFL1C, ANAPC13, CAP1, SMAP1, ETAA1, SCFD1, SLAMF1, CALM1, PPIG, SWI5, INPP5A, SLC35A2, SRSF5, DNM1L, INF2, CDC50A, RAB11A, CDC14A, DBI, H2AC20, AGFG1, WWP2, TRMT10C, TARS1, SETD1A, GPATCH11, BCL3, YTHDC2, CHST11, LYN, STAU1, ACAA1, STAP1, TFB1M, CTNNA1, ACBD5, PIM1, RPL10A, USP6NL, TANK, SEPTIN6, RASGEF1B, RSL1D1, NXT1, CYTH1, MT-CO3, NCOR1, LTA4H, LMAN2, BCL2A1, CUL4A, ZNF576, DDX24, TIMM13, RAB8A, MRFAP1, UQCR11, PRPF38B, MORF4L1, CSDE1, SGF29, ING3, CKAP2, PTEN, C15orf61, ANKLE2, BMPR2, INSIG1, MZT2B, EMC4, CCDC93, ZDHHC12, PLAAT3, ABI1, TMEM242, IRF2BPL, MT-ND4L, TMEM120B, EIF6, COPE, TMED10, PTP4A1, VAMP8, ZMIZ1, MKNK2, NSUN6, RALGDS, LGALS1, TXNDC9, REXO1, CCNB1, JSRP1, PRMT9, RASSF3, SLC2A8, PRRC2C, GNAI2, ARL14EP, IGLL5, VAMP5, SHISA5, CISD1, HLA-DQB1, RPL13A, LAS1L, CRLF3, VPS4B, CHD6, DCUN1D4, NEMF, LEMD3, CRBN, RNF167, PSMA4, CERK, UBE2A, MORF4L2, COPB1, SNX25, CWC25, NDUFB10, ARHGAP9, UGCG, PSMD4, TUBGCP4, SLC39A10, RNF41, GNGT2, LGALS8, PRDM2, MYO1G, PTPN22, BID, FARSA, PHC3, RANBP6, PLSCR1, SYNJ2, RAP2C, CD44, TRIM33, KDM6B, BRAF, MT-ND1, BUD23, RPL7, ARFGAP3, MDM2, CDK5R1, KDM3A, COPS9, OFD1, TBK1, PGK1, EIF4A1, EIF4B, SRM, DAD1, DDX5, PPFIA1, RBM28, FAM32A, LMBRD1, HAX1, EIF3CL, LRIG2, COQ10B, ZBTB2, RACK1, CD55, PSMA1, RNF103, TRIM52, KMT2E, TOX4, NOP10, TIAL1, TMED2, FYTTD1, CD59, RBM48, SKIL, RPLP2, CARD16, POU2AF1, ZBED6, EIF3J, TRIB2, ZFR, ARL3, SPOCK2, CCDC126, TRA2A, PWWP2A, RCOR3, PTMA, HPS5, GEMIN7, RALGPS2, AGO1, CALCOCO1, ACOX1, TP53, MT-ND5, ACSL3, ATP9B, COPS6, KLHL18, TGIF2, PTPN6, ERLEC1, MRPS6, NDUFV3, RCN1, PIP4K2A, CLTA, HERC1, HSH2D, TNF, EIF4G2, NUP210, HIF1A, SRSF4, DIAPH1, LSM3, CCT4, ARL6IP5, LAMTOR3, CDC37, ARL1, RPL30, DBF4, RPS6, TOP2B, IER3IP1, PDCD6, MTLN, KDM3B, IQGAP1, NFKBIZ, USPL1, ISG20, KRR1, PTPRC, GIT2, GRAMD1C, DENND3, BLTP3B, STK26, MKRN2, CDIP1, DMTF1, SFSWAP, MRPL52, TSN, CFL1, TXLNG, NIPAL3, WSB1, MSL2, NKTR, TTC1, CD86, GALNT2, ACTG1, SEPTIN9, HSP90AB1, KLF6, GPR18, CHD7, CLNS1A, SLC39A6, MLLT6, HSPE1, CERS5, NSD3

Column: mmc3.xlsx-Table_s4-source
Caption: followed by a detailed study of how the DNB genes affect the first-order genes (**Table S4**)  Table S4. Top 50 DNBs of B cell
Genes (42): RAB7A, PSMB6, SNRPA1, COX6A1, SOD2, UBE2I, NDUFB9, NDUFA1, SFPQ, ALYREF, SYNCRIP, ENO1, LSM7, CCT4, SOD1, RPL10A, SRSF6, PSMA2, CCT7, NHP2, EIF3I, ILF2, RPL8, HIF1A, NDUFS6, SNRPB2, EIF4E, TRA2B, CPSF6, EIF4A3, PSMD8, EIF1AX, POLR2G, DDX17, DHX9, UQCRQ, ANAPC11, RPSA, EIF3M, LSM3, HSPA4, STAT3

Column: mmc3.xlsx-Table_s4-target
Caption: followed by a detailed study of how the DNB genes affect the first-order genes (**Table S4**)  Table S4. Top 50 DNBs of B cell
Genes (1406): PSMB3, RPL7A, MAT2A, RUNX2, NUP93, DERL1, RUVBL1, CDC37L1, SMG7, PRPF39, RPS14, CDC27, TNKS, SEC61A1, IL2RG, EIF3E, RBMX, ISG15, NDUFB10, SF3B4, RAF1, RPLP2, CHTOP, POLR2K, FOXO3, COX7C, HSPH1, PPIF, NDUFS3, AK6, MAD2L1, IFNG, MYC, POLR2I, RALY, RPL8, POLR1H, STAG3, MRPL24, PRDX2, ZHX1, THOC2, HES1, HLF, NEK6, CSTF3, NSF, GEM, RPS13, MRPS15, LSM10, UQCRQ, APOBEC3G, MT-ND5, POLR2G, CASP4, PAPOLA, BIRC5, SRSF6, RRP1, RPS6KB1, GPX1, TP53, FRK, PNPT1, ARIH1, PRPF8, SRSF2, P4HB, CTNNB1, UPF3B, IKBKG, ADIPOR2, THUMPD1, NFAT5, CCT8, MAP4K4, URI1, RPL22L1, SNRPF, UBE2A, EIF3J, VMP1, COMMD3-BMI1, LUC7L2, ANAPC5, FXYD5, MRPS11, SPI1, SF3A3, ALYREF, HSPB1, NDUFC2-KCTD14, RPS4Y1, SMG9, PARD6A, SNRPD1, HNF4A, SLC2A14, KLHL8, MRPS14, RPL28, NPM1, CNOT6L, DNAJA2, PINK1, CCT3, TYROBP, UBE2D3, SNRPD2, DNAJB14, RPL34, FLI1, NHP2, PKM, NAF1, CCND1, PSME3, TCP1, RNPS1, CTBP2, NFATC2IP, ZFR, TOP1, PARP1, NDUFV2, HSPA9, MKNK1, RPL7, RPL18A, PTK2, PARK7, SLC39A6, PABPN1, GRPEL2, RPN1, METTL3, CSTF2, FAS, RPS26, USP7, USP14, HDAC4, HIPK3, GTF2F2, NUP54, SLC25A5, CNOT10, CSDE1, UQCRB, HDAC7, SUMO3, GDI2, RLIM, USP33, EED, RBM28, TUFM, SMAD2, NIP7, MAX, CTPS2, ELOB, GTF2B, MT-ND4, PAK2, AKR1A1, MIS12, FASLG, ZC3H13, HNRNPA2B1, ADRM1, TAF1, ZCCHC8, LCK, PEMT, SF1, VHL, NOM1, PWP1, RGPD4, NDUFC1, SETD2, SKP1, EIF2S1, PSMA4, ISCU, DNAJB1, STRN4, NDUFAB1, POLR2F, JUN, MKKS, EIF4E2, SDHA, CCDC174, TUBA4A, RPS7, RPAP2, COXFA4, CNOT6, COX6A1, HSPBP1, PRMT2, BAP1, SNRPD3, DYNLL2, HSF1, PSMB6, RPL31, TNFRSF10A, RPL38, SYCP3, PLEKHM1, TF, DYNC1LI2, MITF, OAZ1, JUNB, UBE2C, DICER1, STX4, ANAPC4, SYNE1, FARS2, VASP, CCNE1, MGMT, TAF12, RPL37A, EIF1AX, PCGF6, ANAPC15, NAT10, DDIT4, OS9, RBP4, TUBA1C, TSC2, MAPK8, TFF1, DGCR8, DNAJA3, RPS9, TLN1, UBXN7, RPL41, PHF5A, BNIP3, HSF2, THOC7, HNRNPA3, TBP, PRNP, RPL3, BTRC, COX5A, SEM1, TOP2A, CEP43, CDC26, SP1, THOC3, RPL18, ERCC5, SMAD4, BCS1L, UBE2S, NDRG1, POLR2B, HIC1, PABPC4, SSR2, SRRM1, ANAPC10, RPL12, PSMC1, NDUFB11, HNRNPM, PSMD9, STRN, SIN3A, PCBP2, GTF2E2, PFKL, HK1, RPSA2, NOP16, TPP2, CDC23, SENP1, EIF4A2, HCK, KPNA1, MNAT1, RRP12, PSMD7, EIF4A3, PIAS1, SF3B5, RPL39L, ASPH, PARN, SOCS2, WDR1, BLK, RCOR1, COX6C, EIF4G3, SEC11A, SOCS4, KLF4, LSM2, SAP18, RPS6KA5, STAT5B, NME3, SNRPA, MAP3K1, TRIM28, MAGOH, THOC6, S1PR1, NSMCE2, PHC2, NNMT, TRMT6, AKT1, NUP88, PRPF19, RGPD3, ZNF148, BAG1, TPI1, STK11, PCBP1, PYGL, HSPE1, PTTG1, SRP68, LAP3, SRP72, TAF4B, ENO1, PIAS3, NDUFA5, NONO, ATP7A, GRPEL1, NOB1, PPP1CC, TGS1, RAB11B, PIM1, EIF4EBP2, SLK, CDK5RAP3, NUP155, CDC40, PRPF6, RPSA, WDR44, JAK1, RAD51B, PDCD4, SNRNP200, LDHA, CSTF1, EIF4EBP1, PTPN13, TACC1, AXIN1, SOCS3, RPS4X, HIF1A, TRAP1, MT-ND6, RBX1, RPS20, DHX9, MAPK3, SUZ12, POT1, SNW1, MRPS10, CYC1, UBE2I, NDUFB3, NDUFA9, HNRNPUL1, JAK3, SOX4, CDK2, RPA2, DNAJC10, SIRT2, GAPDH, SUPT4H1, PSPC1, COP1, CCNT1, WDFY2, DDX23, HLA-DRB5, MRPL15, ELOA, PAN3, NCBP1, POLR2J, RPL36, LAMP2, RPS28, MRPL17, RPS15, SF3B1, DCTN1, PIAS2, PFDN5, ICOS, PSMD14, IGF1, RPS19, ILF2, MON1A, CUL2, NUP35, CEBPD, PDCL3, TRAF3, SEC61A2, CPSF7, MRPL20, RBMXL1, PSMD8, RNGTT, RPL36AL, TCF4, XPC, GTF2E1, LSM7, EFL1, MRPS5, NFKBIB, TINF2, NFKB1, FES, SRSF5, HDAC9, ABCE1, CCAR1, TBC1D22A, RAD51D, CASP10, RPL11, UQCR10, NSA2, CCNE2, EIF2AK2, BRCC3, DDX5, KLF11, SUGP1, DCTN2, WBP1, TUBB4A, NUP37, STRN3, RPS3, G3BP1, GADD45GIP1, AHSA1, MT-ND1, RPL27, SMG6, NCBP2, EGLN2, FURIN, EIF2S3, GTF2H1, RPS8, ATF3, PTPA, NME7, RPS23, IRF1, ELOC, FHIT, HERC5, HNRNPA1, HNRNPA1L2, CASP1, MSI2, IL23A, SDHD, NDUFB1, WDR12, NUP160, MRPL2, UQCR11, TAF13, HELZ2, U2AF2, MAP2K1, RSL24D1, ADSS2, SNRPB2, PLEK, RPL23, POLR2A, SRSF9, NDUFA13, DDX6, EIF3G, RPF2, SIRT1, ALDOA, RBM25, CASP2, CHM, TXNL4A, RPL6, OAZ2, DDX3X, MFAP1, HRH1, DNAJC18, RNPC3, UBLCP1, PTBP1, UCHL5, NUCLEOLIN, CUL1, WRN, NUP133, ITPA, PFDN2, UQCRC1, MTOR, SHMT1, RPL27A, KRR1, CYFIP2, SKP2, SLC2A3, PPP3CB, IRF4, GTPBP4, BAG3, GDI1, SUPT16H, ACTN1, DNAJB4, PPP2R5D, TAF5, HNRNPL, ACTG1, CITED2, COX4I1, UBE2K, EIF3K, MON1B, RPN2, EIF1B, GSTP1, EIF2S2, SPCS1, PSMB1, INTS5, RPS27L, RAD23A, TAF7, PLAU, RPS2, RPL17, DHX29, NDUFB2, DDX21, NCOR1, EIF5, SNU13, SKIL, ZWINT, SREK1, ATG16L1, OSM, CCS, NUDT21, PRMT5, NUP43, EIF3B, CDC16, ECHS1, RECK, HNRNPK, TXN2, HSPA4, TLR7, KAT5, SLBP, CREB1, EIF3C, HSPA8, PSMA6, RAD23B, SDHC, XRN1, DNAJC8, PSMA2, PPP2CB, NDUFV3, DCTN6, CDC42, PSME4, CFLAR, PSME2, SART3, CDK9, IL1B, HNRNPR, IL10, TRUB1, RPL5, RHOG, PFDN4, MRPL3, SRP9, CCL4, NAT1, NOP56, HNRNPA0, ACTR1B, SCP2, TUBB2A, ARSB, RGPD8, FUS, HIPK2, RPL35A, ERCC6, RAD18, SRSF7, RPS25, CDKN1B, TERF1, CCT6A, TBC1D15, TRA2B, RAB8A, LAMB1, ANAPC13, IL2RA, CRNKL1, NDUFA1, LSM6, MAP3K7, EHMT1, CLP1, THRAP3, RBM22, PLRG1, HGS, CTPS1, POLR1F, INTS6, POLDIP3, MLST8, EFTUD2, KLHL12, DKC1, ADCY3, CKLF, YY1, IKBKE, RPL29, ERCC3, DDX20, CTBP1, IKBKB, DCP2, NELFA, NDUFA10, EIF3F, EEF1G, MKNK2, PRPF3, SLC2A1, PFDN1, STAU1, ZEB1, NME2, XPA, CDK1, HDAC1, ZMIZ1, NCOA1, RPL22, VPS26A, PSMA1, REL, NDUFS4, NFKB2, KAT2B, CTDP1, RPL10A, DNM2, GCH1, RPS27, PIK3R1, BCL11A, CNOT9, FBL, RBM5, REC8, ILF3, STAT3, SEC61G, PTTG2, RAB7A, NUP107, TNPO3, SUN1, PSMB7, BCL6, NR3C1, ZC3H14, EIF3H, ATM, PSMD4, CCNB1, SARNP, DNAJB6, CREBBP, RPS6, USP4, SSRP1, ADIPOR1, DNAJB12, PSMB5, PSEN1, PSMD11, UBA2, A2M, GTF2H3, IL6ST, CDC5L, ETF1, LSM3, SEC61B, AGO2, PPP3CC, PRKDC, STAT4, GMPS, VPS39, DDX17, SDHB, MYSM1, SP100, BARD1, UBE2E1, CAT, TERF2IP, PSMC4, PAIP1, NME1, MRPS7, ID1, NFKBIA, TTC1, MRPS2, EGFR, RPS12, SETD7, MOB4, EIF4E3, SF3A1, ADM, RPL19, WDFY1, MRRF, ELAVL1, PRDX1, RANGAP1, ALDOC, MRPS9, SMC3, SRSF1, NCOA6, LAMA5, STAT5A, SF3B3, POLR3F, PHC1, DYNC1I2, VPS41, PSMD3, STUB1, SPCS2, DNAJC19, GFM2, DDX39A, PHGDH, GTF2A2, RPL37, CNOT4, VAMP7, COX15, NDUFB8, TXNL1, SFPQ, SYK, BCL2, PSMB4, FBH1, BMAL1, NUP210, EGLN1, DVL3, DDX56, LDHB, GABARAPL1, HDAC3, SMURF1, PPP3R1, POLR2H, SLC39A4, EGR1, SRPK2, SRSF3, HDAC2, RPL4, SOD2, RNF7, DCTN5, RPP38, DDX3Y, POLR2J2, SUMO1, PSMC5, CSF2RA, CASP8, DUSP22, DCTN4, SENP2, DAXX, SNRNP70, CHUK, NDUFS2, VPS33A, ANKRD42, TBL1XR1, PLIN2, DYNLL1, CPSF2, GFM1, RALA, TARBP1, MRPL11, MRPS18C, HNRNPD, VCL, DNAJB9, RPA1, CNOT1, COX8A, NUP62, DNAJB11, YBX1, EIF3L, ST14, SAT2, RPF1, RPS15A, BLM, DVL2, PLG, EIF3D, IL2RB, CUL4A, PRKCQ, RELA, NCOA2, RUFY3, LNPEP, CYTH1, MAPRE2, C1QBP, MT-CO2, UPF3A, SNRPE, CD164, NDUFA7, NFATC1, PSMD6, RPL32, NDUFB4, HABP4, ANAPC1, KARS1, EIF3A, CCT4, SNRPN, PPP3CA, CLNS1A, PATL1, IL27RA, MAP2K5, HNRNPC, SENP5, ZBTB16, RBM8A, MRPL22, LBR, DUSP12, CASP7, PSMF1, PTBP2, MAPK1, MAF, ELP2, SRPK1, UBE3A, EIF3CL, NDUFB7, COPS4, PRPF40A, RNF19A, RPS3A, BLMH, COX6B1, RPS5, TERF2, MT-CYB, YWHAZ, SPCS3, CNOT8, PGAM1, POLR2E, HLA-DRB1, STAG2, CYCS, TUBG1, PAN2, UPF2, RAD21, NDUFA12, CPSF1, SPEN, SRRT, CUL3, RACK1, MRPL19, CD40, COX5B, TCEA1, LMO4, TIFA, DNMT1, RAB5A, ABCB1, TARDBP, RPL21, MADD, RSRC1, UBE2L6, TXNL4B, SERBP1, CNOT11, MRPS18A, SOCS1, MRPL36, CCNH, TPR, MED10, CNOT2, KDM6B, CD2AP, PTGS2, GRB2, AURKB, HMGA1, SLTM, LYN, ARNT, HIF1AN, SRRM2, PABPC3, THOC1, MAP1LC3B, SATB1, NDUFS7, PRMT1, RPL7L1, SIAH1, NRAS, CDC14A, EEF2, TTN, RPS24, DYNC1LI1, NUP50, CDC20, UBA1, TRIM33, SMG8, U2AF1L4, FECH, NDUFS5, BUD31, NDUFA2, COA6, EEF1B2, BRPF3, RHEB, NXF1, PNO1, EMB, EDC4, AKAP8L, PRKCD, POLR2J3, FGG, ANAPC11, FOXO1, SNRNP40, TPP1, DNMT3A, MDH1, SYNE2, RORA, CD2BP2, IL6R, RNMT, RAB11A, FER, NDUFA6, ERCC1, PSMB9, SSR3, MT-ND2, TIMP1, PRDX6, NINJ1, EIF4E, ETS1, PSMB10, RPS16, PPP1R16B, GTF2A1, ENTPD1, LSG1, RPS18, PML, MT-ND4L, SOCS5, GZMB, BHLHE41, AURKA, PFKFB3, MCL1, DCTN3, DNAJC3, GSK3B, NDUFB9, POLR1E, PPIA, POLR1D, COX7A2L, RANBP1, HNRNPF, APAF1, PGM1, NUP85, MATR3, PSMC6, GK, JAK2, NAMPT, RPS11, SEC11C, TBC1D22B, ZBP1, BCL3, DECR1, MRPL16, CCNT2, PCNA, EIF4G1, ELL, FZR1, DIMT1, NOP58, SUPT5H, MDM2, PTGER4, MRPL32, RGPD6, PSMD13, MED1, CHD9, CDKN1A, ZMIZ2, NAA38, UQCRC2, CEBPB, SNRPA1, SRPRB, TXN, ENO3, ERBB3, LARP7, LYAR, PA2G4, EIF1, EGLN3, SSB, TFRC, SRSF4, SNRPG, PDLIM2, MET, NDUFA11, CTSB, CWC22, SRSF10, RAC1, MRPL33, PGK1, EP300, MT-CO1, LAMP1, GCN1, UQCRHL, NUP214, TRPS1, SRP14, BHLHE40, ALOX5AP, DAP, NDUFV1, NFS1, CPSF3, SART1, RBMS2, CASC3, NAA15, HEXIM1, LSM1, DYNC1H1, PIK3CA, PSMC3, UBE2D1, SENP6, NDUFA8, GNL2, PIK3R4, NFATC2, IRAK1, NFE2L2, WDTC1, TAF11, SOD1, PDIA3, ME2, PRPF4, FLOT2, NDUFS1, MFN2, GALE, PSMB2, SIAH2, CYLD, HSPD1, MRTO4, MAPK14, HK2, RAE1, DNAJC4, RPL17-C18orf32, PSMD5, SYT11, LRPPRC, CASP3, PSMA7, SAE1, ACLY, TPT1, FTSJ3, RPL26, NDUFS8, NUP153, MRPL27, POMP, RPL35, PPP2R1A, RPL13, PTPN11, CLK1, DYRK1A, NOTCH1, PPARA, BUB3, IL10RA, NR4A1, NOP2, MAD2L2, SMAD3, GNL3, POLR3A, PTPN2, IL32, RABAC1, PEX19, PSMB8, ICAM1, EIF3I, ADCY7, STIP1, ACIN1, RPS29, TRAM1, VCP, PRKCE, RPL30, YES1, MT-ND3, RWDD3, ITGB2, RRS1, KHDRBS1, PCF11, SYNCRIP, TCERG1, SNRNP35, NAP1L1, MRPS16, IMP4, PTAFR, NIFK, SOCS7, PMPCB, CNOT7, IL18, FOS, FAU, RGPD2, PSMC2, ACTN4, DDX39B, ADAR, PDCD11, SHQ1, RAD52, TRAF6, MRPL4, MAPKAPK3, RNF2, GPI, NPEPPS, TAF10, ZMAT2, LGALS3, RAC2, RHOA, TUBB6, RPL24, UPF1, USP3, HSCB, NDUFS6, APEX1, EEA1, CWC25, SSR1, RHOC, PLEC, DNAJA4, CD44, EIF4EBP3, SRP54, SENP7, LUC7L, MDH2, CCT7, ABL1, BYSL, PSMA5, GRWD1, VPS16, PPP2R2D, RPL23A, NOP10, DHX15, RAB1A, HNRNPU, DHX38, XRCC5, CCNB2, SUN2, PTPRD, CPSF6, TCEA2, SMG1, MRPS6, EIF5B, TUBA1B, IL24, CCT2, IRF9, EZH2, TNKS2, PTPN1, EIF4B, EIF3M, MRPL12, TIMM44, IL21R, CASP9, RPL13A, RPL14, NDUFB6, VPS26B, RPS21, ACTR1A, NUP205, ERLEC1, PSMD10, NDUFB5, PSMA3, GTF2F1, SRSF11, TBL1X, RPL39, SUGT1, PHC3, MEF2C, NELFCD, RPL10, RPS17, HSPA5, PAAF1, RPL36A, LSM5, SRP19, VEGFA, SNRPB, CXCL8, RBMS1, HNRNPH1, ISY1, PPIB, RFFL, NUP188, NUDT2, NFX1, STK3, TYK2, DNAJC7, RAD1, UBC, TFIP11, ODC1, TUBB4B, SNRPC, NME4, IMP3, RPS10-NUDT3, POLR2C, NTPCR, COPS5, PPP4C, GATC, DNAJB2, RPL26L1, CCT5, MT-CO3, SMAD7, UBE2V2, SLC7A6OS, BRIX1, MYD88, PSME1, STAT1, ANAPC16, PFKP, SRA1, TFB2M, SMG5, MTA3, EBNA1BP2, MAP2K2, DNAAF2, TNF, BATF, WBP4, STAT6, RPL15, MRPL1, PSMD12, CCNK, ID2, SMN2, POLR2L, PIK3C2A, CBX4, BAG5
